Source: Rummagene, which extracts columns of genes from supplementary tables. Genes are given as human symbols even where the study used another organism, and not in the table's order.

Genes (6): WDR1 TPM4 ACTG1 DSTN TPM1 ACTB
Column: dmso-15-559.nxml--Name
Caption: tropomyosin 4 (TPM4), destrin (DSTN), and WD repeat domain 1 (WDR1). As shown in **Table 4**  The Top Six Hub Genes in the PPI Network as Ranked by the Degree MethodACTBACTG1TPM1TPM4DSTNWDR1

Paper: PMC8885164
